Paper: PMC13509719
Gene lists read by software from the paper's tables and supplementary files (Rummagene). Names were converted to human gene symbols, whatever the organism studied; row order is not kept.

Column: v1.xml-Table_5-Biomarker
Genes (8): IL10, IL6, IL17A, XCR1, CCL2, CXCR4, CXCR2, CXCL1
